Paper: PMC11099211 (part 2 of 2)
Gene lists read by software from the paper's tables and supplementary files (Rummagene). Names were converted to human gene symbols, whatever the organism studied; row order is not kept.

Column: DataSheet_1.xlsx-S1-57-FDR_significance_only_S1-57_Contrast_DESeq2_analysis
Genes (57): CIB1 ME1 ENPP1 BIRC3 HDAC1 NRROS RBM15B VDAC2 TGFBR1 TM7SF3 NFKB2 DMTF1 TUBA1B TLR2 PPARGC1A CYCS WDR3 BANF1 ALDH2 DBP RELB COQ8A HSPA1B NFKBIA CAVIN2 TMED10 SMARCA4 WIPI1 SMC3 ARPC3 SLC22A1 FMO5 CXCL10 CHKA IFIT2 SLC16A7 CCL2 PLCB3 INHBA SH3BGRL3 CTNND1 DPM1 DNAJC15 LTB SLC27A3 TMEM50A TYROBP ARFIP2 CYBB CD74 MAN2B1 PRKG1 ITGAL PIN1 SCARB1 ILF2 NFKBIE

Column: DataSheet_1.xlsx-S1-78-FDR_significance_only_S1-78_Contrast_DESeq2_analysis
Genes (70): HSPA4 COL1A2 DPM1 SMC4 GSTA2 VAV3 TNNI2 EBP DPT PLSCR1 CEBPZ TM7SF3 SELENON EGR1 GIMAP8 ACTA1 IL4I1 CAVIN2 TNFAIP3 YTHDF1 PPP1R27 GRIA3 NFKBIA COL4A2 CEBPB TCTA SRXN1 HSPB1 RAP1GAP SHB PPARD OXCT1 PLK3 BBC3 CLK2 TRIB1 DNAJB1 GALE COL1A1 NPDC1 MCM6 SMC3 GIMAP6 IGFBP3 GADD45A MYL9 TRIB3 EGR2 IGFBP6 CTNND1 IRS1 DBP MYL11 SH3BGRL3 FMO5 KIF5C OLIG1 GIMAP4 ABCC5 COL3A1 HES1 FOS RRM1 ALDH2 ZG16 FBN1 LOXL1 NRAP AFP ETS1

Column: DataSheet_1.xlsx-S2-32-FDR_significance_only_S2-32_Contrast_DESeq2_analysis
Genes (363): RBMXL1 GSTM5 ALCAM FASTKD5 TXNDC9 FGG ASF1B EBP TBC1D9B SAR1B INSIG1 PAFAH1B1 GXYLT1 FKBP1A MRPS34 LSR PGR P4HB YAP1 PPP2R5E PDGFA PSMD4 IDH3G COL1A2 KPNB1 ENO2 KCNK2 NIT1 TRAK2 CYCS CEACAM1 C9 COL4A1 ESR1 GNAI1 TTC17 ADI1 GTF2B SH3BP5 CREB3L3 KCTD10 PINK1 ACO2 GET3 SMARCD2 KCNK6 HOOK2 CXCL5 TSEN2 CCL3 TNFRSF17 MYL9 DYNLRB1 AXIN1 LECT2 DYRK3 SLC11A2 GAP43 CAVIN2 DDR1 TUBG1 GDNF HIGD1A CRIM1 ABL1 WASF3 ACSM5 MYLK IKBKB NR2F6 CDCA4 MRPL13 FAS DZANK1 BPGM ATP6V1D ATP1A1 MAPK14 ARID4B SNRPD2 RRAGA BNIP3L SDHB CCDC85B SLC30A7 BUB1 FAM20B EAPP RNASEH2A NUP37 SMC3 UGDH SRRT CALR ACADVL HIF1A GALE SNRPE DPM1 MDM2 HSPA1L HJURP COL3A1 ATAD3A MAP7 SOD3 CSE1L CHEK2 MAT1A INPP4B CS GRB14 CSNK1G2 BIRC5 CD74 DAAM1 CTCF MMP12 BMP4 TRAM2 DSG2 TBP POLR2I SYTL1 TCTN1 SCN8A IDE WDR3 SRSF6 CREB1 CASP8 GFPT1 CDK4 CIAPIN1 GIMAP4 NENF ATF5 ANXA5 CNN3 MAPKAPK2 RPS27A PTGER4 GSTM3 HAAO DUSP3 USE1 ECI1 DLD DSC2 SOCS1 CREBBP SEZ6L2 TCP1 PLK1 GUSB ALDH8A1 HOXB6 CIAO3 DRD2 TRAF6 NRAS OASL CCP110 G3BP1 CASP8AP2 SMC4 SH3BGRL3 IKBKG HMOX1 KDM5B DNAJC15 ARPP19 ASS1 COG4 IRS1 NVL RPL3L FOXO4 TIMP2 EIF4B PLCXD3 MAPK1IP1L RPS27L NEDD8 NFKB2 VEGFA COL1A1 BACH2 MRPS2 KNG1 RAD51B GJC1 H3C1 SERPIND1 SGK2 SCARB1 ST6GALNAC2 APEX1 PPP2R5A HNF4A YARS2 ATP1B1 CD68 CTSD ST3GAL5 NCK2 MAOB CMPK2 IDH3A NDUFA1 TUBA4A SPAG4 NOP58 RFNG CCNA2 HTATSF1 LPIN1 CPSF1 NRROS GLUL MRPL12 MAPK13 HSPB1 HSPD1 ACBD3 MT-CYB CLIC4 E2F1 ARPC3 FOSL1 ASAH1 BIRC3 TATDN2 TRIM2 MPC2 SH3GL2 TP53 CACYBP TYROBP FGF1 RRS1 TOMM70 UGT1A5 BCL2L13 TIMM9 SRP14 EIF4EBP1 PRKAB1 HSPA4L CHKA AKAP8 MPEG1 PLEKHJ1 EXOSC4 TTC36 ELOVL2 PIK3C2B SERPINF1 PSMB9 TXLNA CIDEC PRKAG1 H2AZ1 SLC26A2 AR CTH FBN1 LBR TGFBR2 SMAD5 LRP6 TK1 AGT NLRX1 RB1 USP14 PSMD14 ACMSD TBXA2R HNRNPDL DDIAS CYB561 CDKN1B APP APLN CHMP2A NDUFB10 NAP1L3 ABHD6 SHB APH1B OLIG1 MPI TBR1 CYP46A1 HNRNPU RPA1 TUBB4B B3GNT2 PSMA2 RRM1 NARS1 TIMM17A FAT1 NCK1 ST3GAL1 DAXX ELAVL1 GADD45B FOXJ3 CASP3 CRYZ CDH1 RAB27A EIF3G STK25 CRKL GRB2 NR1H2 PNP VTN STMN3 SRSF1 PLIN2 COL4A2 CHST11 PRMT5 TXNRD2 TRIM71 H1-0 ARFIP2 LYN SNX6 JUN GPC1 ACLY MPZL1 KRT8 CRY1 MRPL19 CLPX DDX39A INPP1 C8B BCL7B SUV39H1 SPAG7 TUBB2A PAPSS1 NR1I2 RBM6 CHUK AKAP8L TSC22D3 EGR2 FGF2 STAR LDLR IGF2BP2 SSRP1 PLCB3 SOD1 ABCC2

Column: DataSheet_1.xlsx-S2-78-Unnamed_12
Genes (90): SEL1L CHAC1 CD36 UGT1A9 CANX COL4A1 IGFBP6 LRG1 ITPKC AIMP1 SMNDC1 ABHD6 RAD51B IRS1 CAVIN2 HSPA5 AKT3 ZGRF1 SMC3 EVL KIF20A KLHL21 GADD45A PLK3 BAG3 ARHGAP30 TNIP1 LAMA3 H3C8 MSRA COL1A2 COL3A1 SRXN1 SGO1 ABCG1 TNNI2 HMGB2 PLS1 INHBA KIF14 HSPB1 IL4I1 COL1A1 SYTL2 FBN1 ZG16 GIMAP6 HSPA1B GLRX AP2M1 COL4A2 COX6B1 C9 ALDH2 KIF18B MTHFD2 DPM1 HERPUD1 GAPDH RNPS1 UBE2J1 TRIB1 NAP1L3 SERPINE2 SLC10A2 CRELD2 ITGB2 DNAJB1 GIMAP4 TBC1D10C F5 IQGAP1 FOS SLC6A8 SLC25A4 FKBP4 APOE TRIM28 RGS2 MCM6 CTNND1 PIGF CYBB TMED10 FGB BEX3 YTHDF1 ECT2 EGR1 NDC80

Column: DataSheet_1.xlsx-S3-57-FDR_significance_only_S3-57_Contrast_DESeq2_analysis
Genes (184): STX16 ZW10 BBC3 SMAD5 NUP37 MBNL2 NPRL2 CCNF SCARB1 YME1L1 EBP ANXA5 TBP DSC2 TYROBP PCBD1 KDM5B ECM1 CYCS PDCD11 TMEM50A SF3A3 NFKBIA TUBG1 APOE DEGS1 XDH TMEM109 CAST CHKA OXA1L PLRG1 AKAP8L BCL7B ANKRD16 SLC22A1 DIO1 PLSCR3 IDE LY86 FGF1 STUB1 WDR3 PTK2 PLCB3 PSMD4 MAP2K5 HDAC1 SMARCA4 XRCC1 PNKP DECR1 ZNF318 TMED10 AQP1 BDH1 GALE HMG20B PRDX1 CTNND1 RBM15B AP2M1 PRKG1 SPEN GSTM2 FKBP5 ACD MAN2B1 NARS1 BANF1 GPATCH8 SNX11 CNOT4 WDTC1 PRKAG2 CREBBP BDNF SMC3 TIMM17A SUMF2 LSM2 HSPA1B FMO5 NDUFA9 SKP1 VIM CRELD2 VEGFA ARPC3 NOLC1 STAR ATP1A1 CAVIN2 HS2ST1 ALDH9A1 TCEAL9 BACE2 AKT1 RNMT PUF60 MYBL1 TSEN2 C8B PPIB BRMS1L CEBPZ NUFIP1 VDAC2 WIPI1 C9 DIPK1A CHERP CLK2 H1-0 DPM1 CLSTN1 MCOLN1 TENT4A NRROS CNPY3 RASSF1 PAF1 FABP4 NRAS DMTF1 MTFR1 ANXA7 NDUFB5 ARFIP2 UBE2J1 JAK1 CETN2 IRS1 ALDOB GET1 COQ8A CHMP6 SDHA ITFG1 PIN1 TM7SF3 CAMK2G IGHMBP2 SCAND1 HYOU1 EPHX2 DRAP1 CHUK PSMF1 ILF2 ME1 SNRPE FOXJ3 FABP7 GBP2 WDR7 CLEC14A ANAPC2 PAICS PIP4K2B HSD17B12 PPRC1 LSM5 AKAP8 KRT19 LBR SRRT SGK3 INPP1 GFPT1 GART ST3GAL1 AADAT C2CD2L UBE2E1 GAA TUBA1B RBM34 NHERF1 TCP1 H2BC3 CANX MKNK1 TLE1

Column: DataSheet_1.xlsx-S3-78-FDR_significance_only_S3-78_Contrast_DESeq2_analysis
Genes (417): SLC27A1 C3AR1 CD44 PPIB BLCAP ABCG1 ZBP1 IGHMBP2 IKZF1 ATF6 AKAP8L SPTLC2 LBR HSPA4 PEX11A PDIA6 PGRMC1 ATP6V1G2 C8A SLC39A7 XRCC1 TMEM50A RASSF1 PLCB3 NHP2 ANXA7 IQGAP1 NUCB2 CERK FMO5 IDE CASP1 H2BC3 ARL1 FASTKD5 ALDH2 RHEB INPP4B SLC35A1 TCTN1 AP2M1 TRIB3 KARS1 NCF2 HSPB1 ADNP ITFG1 ADRB2 AKR1B10 VASP ENTPD8 PRKCA CHMP6 TSC2 SLC25A13 VTN HERPUD1 ATP5F1A SLC27A2 ADAM8 SSH2 TCEA2 PFKL TIMELESS AFP MIF NDUFV3 SNX11 IGFBP6 PLS1 NRP1 PPP1R27 SERPIND1 CAVIN2 ARF1 MICALL1 EVI2A KEAP1 APPBP2 XPC NOTCH1 LAMA3 PSMF1 SMARCA4 PRKAG2 HSPA5 NDUFV2 C8B MYCBP2 VWF AEN CHERP DPY30 FBXO11 KDELR2 TRIM28 ERO1A ZMYM2 NFIL3 WDTC1 USP18 KCNK6 MSRA SWI5 SYK GIMAP4 LPGAT1 DNM1L CCND1 USP7 BAAT SLC25A46 SPRED2 CEBPD BRMS1L YME1L1 DECR1 MEIS2 DEGS1 RPS5 PIN1 ALDH1A1 CFLAR CBR1 PRKCH TM7SF3 EVL MTNR1A BLOC1S2 GRIA3 TGFBR1 PTGS1 CANX NHERF1 HPN MORF4L2 TBC1D10C NR1I3 IL4I1 CIRBP SERPINA9 NOLC1 ST3GAL2 EBP PMM2 PTPRK CCN4 HEATR1 IYD HADH HOXB6 SPTAN1 ALDH8A1 FDFT1 HMGB2 LSAMP INSIG1 CXCL5 NRIP1 LMNB1 TFAM NAT2 EPHX2 MBNL2 NRAS RAD51B LTB CTNND1 ELOVL3 CD74 BAX PUF60 NEIL3 LSM5 TMEM109 PLAU SKP1 GLYAT CFH SLC35F2 ILF2 TLE1 GSTM2 FOS DDX3Y NPDC1 CORO1A IRS1 FIS1 MTX2 BPNT1 ATP2C1 EXT1 DHX29 EGR1 SF3A3 APBB2 ARNT DDR1 FASLG GPATCH8 NDUFV1 POLR2C CREBBP GSTP1 SERTAD1 BANF1 FOXO3 ERH CPSF4L MAN2B1 PDGFB NPRL2 UGT2B15 ADH5 SLC10A1 SCYL3 DSC2 ECM1 YTHDF1 CYP17A1 TIMP3 SQSTM1 LYPLA1 LCAT ELAC2 GET1 GCLM ATF4 EIF4G1 SPCS3 CSNK1E SLC10A2 SRXN1 SLC35A3 SPEN PSMD2 BEX3 VPS28 ABCC5 RRM1 PCK2 CAST MRPS2 PRDX2 RNMT CLTB P4HA2 HSP90AA1 EIF4EBP1 IL18 DDIT4 SOD2 CASC3 PPID SLC22A1 SYTL2 ARHGAP30 FGB DNAJB1 HSPH1 PRKG1 BBC3 COX6B1 NARS1 MMP14 CLSTN1 AP3M1 TMEM97 CSRP1 ALDH9A1 MAFF ERBB3 HACD3 CBLB COPS7A TTR FKBP4 SNRNP40 PSEN1 WIPI1 FKBP5 H2AX ARL4C RAD54B FRS2 ACLY DIO1 SUMF2 COMMD6 NDUFB5 MYB SORBS3 PRKACA APOE MVD SHCBP1 WIPF2 HNRNPH1 RAD51AP1 GABARAP CYP1A2 ABCC2 PTK2 ETFB GIMAP8 ITGB2 JUN ATF6B JAK1 F5 TACC3 UBE2J1 RAN GPX1 SHB EIF2B1 KLHDC8B NUF2 STAT1 KLHL9 C9 PDE4C CSNK1A1 UGT3A2 SNX7 ATP5MK TGFBR2 CBR3 C2CD5 AKT1 APCS PARL HSD17B12 KLHDC2 PDLIM2 AKT3 AADAT INHBA ITGAL NQO1 PRDX1 DPM1 NENF ARHGAP11A WDR7 MAP2K5 ST14 PPP2R5E HDAC1 LAP3 SASH3 TSEN2 ABCB11 KIF5C ME1 GTF2B PCOLCE RPP38 TESK1 TIMM17A MINDY1 RGS2 VAMP5 PXN HRAS CEBPZ TBC1D9B PEBP1 DRAP1 OLIG1 HADHA ALAS2 CYBB SOX4 FGF1 TNIP1 ALDOB HEXA ARHGEF2 PCBD1 ELOVL2 STUB1 TMED10 PRKAA1 PLA2G12A SH3GL2 COQ8A CD48 PLRG1 TRIB1 ACD NDC80 VAT1 GNAI2 TCTA GADD45A SLA NDUFA9 UBE2E1 NAP1L3 CAMSAP2 ATP11B TNF CAMK2G CD40 TM9SF3 DPM2 LSM2 PRKCD PFKP HPRT1 STK10 PSMD12 HOXB5 GDF15 POLR2D

Column: DataSheet_1.xlsx-Direct-FDR_significance_only_Direct-78_Contrast_DESeq2_analysis
Genes (575): ISOC1 F5 CRY1 SRSF1 MYB NDUFS2 HMGCS1 CREB3L3 UBE2T BCL2L1 ATP5F1B ATF6 STMN1 INHBA XRCC5 ADAM8 PSMG1 JAK1 FIS1 GSTP1 PLK3 PIN1 IARS2 SFN SRSF6 SLC25A14 RPS6 TMEM176B THAP11 PRDX2 BMP6 ALDH2 PDGFB UGT3A2 CBR3 TUBG1 TBC1D9B IL4I1 MLEC FDFT1 LCN2 CSK C8B C9 HMGB2 BEX4 TESK1 MAPK13 AIMP2 SLC1A3 GDF15 EIF3I LMNB1 BANF1 PPP1R27 UBE2J1 RASSF5 HNRNPA2B1 SOD3 RAPGEF2 H2BC3 EXOSC3 CD68 DENND2D GNAI1 CREB1 C3 DNAJC9 MAB21L2 CHKA IFITM3 CASP2 SNCA FABP2 FBXO11 IL18 MCL1 SHCBP1 E2F2 TM7SF3 CANX CBR1 MRPS2 USP7 ABCG2 FGB GPX4 HDAC1 DHDDS PSIP1 ENG SPCS3 BHLHE40 CENPF COL6A3 NHERF1 PTPRK CTTN HSPD1 BPNT1 KRT19 TACC3 MAGOH PGRMC1 SUZ12 ABCB11 PKIB SLC25A16 RARS1 SLC10A2 MAN2B1 TMEM97 TFAM MCM6 CLSTN1 NDUFB5 CCNC APPBP2 RNF167 C8A H3C3 ADAM10 ACADM IRF7 MKI67 TDG BRIP1 SMC1A DAXX EDEM1 IL1R1 H3C8 ENTPD8 RAI14 CTNND1 GSTA1 AHR HSD17B11 MTF2 CAMSAP2 SENP6 EXT1 INSIG1 LRG1 STUB1 PSMB10 PLS1 CLIC4 PRKAR2B UTP3 VGLL4 ALAS2 ELAC2 CASP8 F11 SLC6A8 LPGAT1 MTNR1A AEN KAT2A TRIM2 ASCC3 CRYAB NUFIP1 CLTB GRB7 P4HB HEATR1 TCEA2 CLDN7 CRP HP NEIL3 RAD54B KRT7 NPM1 ST3GAL2 CEP57 TRIB1 UTP4 PIH1D1 TRIM28 NIT1 SRXN1 CDK6 ARID4B NUDT9 SAA2 IKBKG CASK HOXB5 POLR2C SQSTM1 ATP11B TRAPPC6A CIAPIN1 TTC17 SLC39A7 MTFR1 LAMA3 PHKG2 CAVIN2 CAMP AATF F2R TSKU GART SNX13 RPS5 CIRBP NAP1L3 KLKB1 EBP FURIN MYO1G ALCAM GMNN DHX29 KDELR2 CRELD2 MAPK9 ATP5MK PIK3C2B TUBB6 ELOVL3 SF3A3 YTHDF1 TM9SF3 KDM1A HACD3 PBX1 ARL4C FMO5 RPS27L ACE EIF4G1 PAFAH1B1 LYPLA1 GABARAP BCL2L13 EGF PIK3C3 HOXB3 PLRG1 PCM1 NR3C1 DNAJB6 SLCO2B1 CHERP F2 IL13RA1 BIRC3 YARS2 EML3 TLR3 LAP3 PHKB HSPA4 NDC80 H2AZ1 CCNA2 GCLM CTNNAL1 VAMP5 PHKA1 SGPL1 APCS RPA1 FBXO5 CYP1A2 PSMD4 CLK1 DPM2 EXOSC7 DMGDH PRKG1 TMPRSS6 SYNCRIP TGFB1 RALA MBOAT2 SLC11A2 SERPING1 CHN2 KLHL9 SLC30A5 SYTL2 CARMIL1 ARHGEF39 CD79A PSMD12 FYN CAST BPHL PI4KA SAR1B HJV NSDHL FKBP4 BIRC2 RRM1 AGXT2 SERPINA10 TSG101 CD2BP2 HSPA1B MT-CYB COPA LAMP1 CXCL1 STAT3 ZWILCH VAT1 PRUNE1 LDLR MYCBP2 MOB1A XRCC1 DUSP22 ABCC2 MVD APOE DPY30 SPTLC2 KNL1 CETN2 IQGAP1 ASS1 GHR ZG16 CFLAR HSP90AA1 OXA1L KDM5A ITGB1 ADNP SKIC8 ALDH3A2 DNAJB1 PCBD1 P3H3 ATP2C1 SAA1 SLC27A2 GULP1 BAAT SPP1 TSPAN3 ASAH1 AR P4HTM CEACAM1 GNAI2 MNAT1 MAPK14 GABPB1 SAT1 ATF4 NAA15 PGLYRP1 TGFBR1 BAX SLC1A2 IKZF1 AKAP8 WDHD1 UPP1 FPR2 BCL2L11 MAP2K5 FPR1 NDUFA5 CDKN1B DYNLL1 FKBP1A TSC2 GOLT1B DSG2 RFNG PTGER2 CANT1 PLEKHM1 ITFG1 TATDN2 IFIT3 GUSB RELA MBL2 GSTA3 GNB5 CHAC1 ANP32B JUN LSS TMED10 CS PSEN1 PARP1 BAG3 HEXB JMJD6 PSMB4 PPP2R5E PNP SLC27A1 PRSS23 RPL22 MAOB KCNK6 RNMT TIPIN EP300 DHCR7 NUF2 SNRNP40 LRP6 CNTF PFKL GSK3B KEAP1 PDIA5 RUVBL1 MIF SERPINF1 TIAM1 TXLNA RAD51B NENF HSPB6 CCT6A PSMC1 PTPN12 ARL1 ARHGAP11A CFH SNX7 DDX3Y CCT5 PSMB9 EGR1 STAMBP CEBPZ SYPL1 RPA2 EIF4EBP1 PMM2 TNFRSF17 PLAU SLC47A1 DDX39A HNRNPH1 GTF2B SLC35A1 DFFB TWF2 TCN1 AKR1B10 NOTCH2 CSNK1A1 TIMELESS SMARCA4 CASP8AP2 NQO1 IYD DPM1 PRDX1 SERTAD1 HSD3B2 CAMK2G RAB4A MICALL1 AP2M1 TNIP1 MLLT11 PPP2R5A PRKAA2 TCEAL9 BLOC1S2 AADAT SH3GL2 FOS CTNNB1 NAP1L4 SLC22A1 CGRRF1 COPS7A NPC1 ACTA1 CASP3 IPO13 CYP51A1 PBDC1 SEL1L RCC2 TXNRD2 CD36 CHTF18 ALAS1 FBXO22 HSPH1 ACLY ANKRD10 BLCAP LSM6 PDIA6 CSE1L RHOA ATP6AP1 LSAMP TRIB3 SMC2 DEGS1 SLC30A7 DDIAS ACBD3 LCP1 SLC25A13 HNF4A ERO1B CCND1 BBS10 KDM3A TLE1 CDCA4 FN1 TMEM50A ITPR1 PRKACA PTPRF SWI5 CISD1 XDH LAMB1 KIF14 VBP1 KPNB1 TICAM1 STMN3 PSMD6 PPIB MSRA SCP2 DIO1 ST3GAL1 PAN2 INPP4B CTSS DUSP6 NFIL3 PLG SMAD3 HERPUD1 IMMT RAB21 POLE2 RGS2 ITPKC TSEN2 MAPK1IP1L TALDO1 SMC3 CEBPD WIPF2 MORF4L2 SMC4 ITIH1 NDUFV1 SLC22A7 LGALS8 CLU CAT HSPA5 VPS28 CDK1 EIF5

Column: DataSheet_3.xlsx-Direct_DMR-tfbrangesfeature_type_name
Genes (18): MEF2A E2F1 CTCF IRF4 MYC BHLHE40 GABPA JUN TCF12 GATA1 USF1 TBP ETS1 NRF1 E2F4 JUND ELF1 USF2

Column: DataSheet_3.xlsx-Stop_DMR-tfbrangesfeature_type_name
Genes (9): BHLHE40 USF2 ELF1 E2F4 USF1 CTCF TBP NRF1 E2F1

Column: DataSheet_5.xlsx-Summary_table_sig_CP_DEG-DMR-Unnamed_1
Genes (30): ALDH9A1 CEBPB HSPA1B CDK6 PRKCH IRS1 AKT3 HSPB1 CIRBP C1QC ABCC2 SERPINF1 NFATC4 RUNX1T1 LBR GALE CFD COL1A1 CDK1 CSNK1E C1QA PTGS1 PRKAG2 PARP1 IKBKB SMAD3 ERBB3 FYN COL4A2 E2F2

Column: DataSheet_5.xlsx-Summary_table_sig_CP_DEG-DMR-Unnamed_4
Genes (7): RUNX1T1 PRKAG2 HES1 SERPINE1 PTGER1 ATF3 ADM

Column: DataSheet_5.xlsx-DMR_locations-DEG-DMR_intersect_descriptions
Genes (31): GALE CEBPB ERBB3 PARP1 SERPINF1 E2F2 CFD PRKCH CDK6 CDK1 ABCC2 COL4A2 NFATC4 HSPA1B FYN ATF3 HSPB1 SERPINE1 ADM ALDH9A1 C1QC AKT3 IRS1 IKBKB PTGS1 HES1 C1QA PTGER1 CIRBP COL1A1 CSNK1E
